Paper: PMC7111521 (part 3 of 4)
Gene lists read by software from the paper's tables and supplementary files (Rummagene). Names were converted to human gene symbols, whatever the organism studied; row order is not kept.

Column: supp_gr.255463.119_Supplemental_Table_S5_circRNA-miRNA-mRNA_starBase.xlsx-8170_circRNA-miRNA-mRNA_axes-Target_gene_Symbol
Caption: Supplemental Material
Genes (2296): AARS1, AASDHPPT, ABCA5, ABCA9, ABCB10, ABCC5, ABCC6, ABCC9, ABHD10, ABHD17B, ABHD2, ABHD4, ABRA, ABRAXAS2, ACAP2, ACAT1, ACOX1, ACSL1, ACSL3, ACSL4, ACSL6, ACTR10, ACTR1B, ACTR3, ACVR2B, ADAM10, ADAM12, ADAM22, ADAMTS1, ADAMTS5, ADAMTSL1, ADAT2, ADD1, ADGRB3, ADGRL2, ADNP2, ADO, ADSS2, AFF1, AFF4, AFG2A, AGGF1, AGO3, AGPAT5, AHNAK, AIDA, AIF1L, AIMP1, AIRIM, AKAP1, AKAP10, AKAP11, AKAP19, AKAP7, AKAP9, AKR1A1, ALAD, ALDH3A2, ALG6, ALG8, ALKBH8, AMD1, AMIGO1, AMN1, ANAPC16, ANAPC7, ANGEL2, ANK2, ANK3, ANKIB1, ANKRA2, ANKRD10, ANKRD12, ANKRD13A, ANKRD17, ANKRD28, ANKRD29, ANKRD40, ANKRD44, ANKRD52, ANKS1B, ANLN, ANO3, ANOS1, ANP32A, ANP32E, ANXA6, ANXA7, AOPEP, AOX1, AP1G1, AP1S2, AP1S3, AP3M2, AP3S1, AP4E1, APAF1, APBB2, APC, APIP, APLP1, APOLD1, APOO, APP, APPL1, APPL2, ARAP2, ARCN1, AREL1, ARFGEF1, ARFGEF2, ARHGAP26, ARHGAP42, ARHGEF15, ARHGEF18, ARHGEF9, ARID3A, ARID4A, ARID4B, ARIH1, ARIH2, ARK2C, ARL1, ARL5B, ARL6IP1, ARL6IP5, ARL8B, ARMC1, ARMC8, ARMCX3, ARMH1, ARNT, ARPC2, ARPP19, ARRDC4, ASB4, ASB7, ASH1L, ASPH, ASPSCR1, ATF4, ATG2B, ATG3, ATL2, ATL3, ATM, ATOSA, ATP10B, ATP11B, ATP13A3, ATP1A1, ATP1B1, ATP1B3, ATP2B1, ATP5F1A, ATP5F1C, ATP5F1E, ATP5MC3, ATP5MJ, ATP5PB, ATP6V1A, ATP6V1B2, ATP6V1D, ATP6V1E1, ATPAF1, ATR, ATRNL1, ATRX, ATXN3, ATXN7L3B, AZI2, AZIN1, B4GALT6, BAALC, BACH2, BAG2, BAG4, BAZ1A, BAZ2B, BBIP1, BBS7, BBX, BCAT1, BCL2L11, BCL2L2, BCOR, BECN1, BEND6, BEST1, BEST4, BET1, BICC1, BIRC3, BIRC6, BLOC1S2, BLOC1S4, BLOC1S6, BMAL2, BMI1, BNIP3L, BOD1L1, BOLA3, BORA, BRAF, BRINP1, BRK1, BRMS1L, BRWD1, BSDC1, BST2, BTBD1, BTBD10, BTBD3, BTN2A2, BUD13, BZW1, C10orf88, C11orf24, C19orf12, C1orf174, C21orf91, C2CD5, C2orf69, C2orf80, C3orf38, C3orf62, C5AR1, C5orf22, C5orf24, C7orf25, C8orf33, CAB39, CACNA2D3, CACNB4, CACYBP, CADM2, CALM1, CALM2, CAMK2A, CAMK2D, CAMKK1, CAMSAP2, CAMTA1, CAND1, CARHSP1, CASD1, CASK, CASP3, CASP4, CASP8AP2, CAV2, CBFB, CBLN1, CBLN4, CBR4, CBX3, CBX5, CCDC102B, CCDC138, CCDC14, CCDC141, CCDC148, CCDC186, CCDC28A, CCDC47, CCDC6, CCDC82, CCDC91, CCKBR, CCNA2, CCNC, CCNE2, CCNT1, CCNT2, CCP110, CCSER1, CCT3, CCT4, CCT5, CCT6A, CCT7, CD38, CD44, CD47, CDADC1, CDC23, CDC27, CDC42, CDC42BPA, CDC42EP2, CDC42SE2, CDC50A, CDC5L, CDC7, CDCA7L, CDH10, CDH13, CDK13, CDK14, CDK16, CDK17, CDK4, CDK6, CDK8, CDKAL1, CDKN1A, CDKN1B, CDKN3, CDON, CDS1, CDS2, CEACAM6, CELF1, CELSR2, CEMIP, CEP120, CEP350, CEP41, CEP43, CEP44, CEP83, CEP85, CEP85L, CEP97, CEPT1, CERS2, CERT1, CFAP20, CFAP263, CFL2, CFLAR, CFTR, CHAMP1, CHCHD7, CHD1, CHGB, CHIC1, CHKA, CHM, CHMP3, CHMP5, CHMP7, CHN1, CHRDL1, CHST9, CILK1, CIRSR, CISD1, CISD2, CKAP5, CLASP1, CLASP2, CLCC1, CLCN3, CLCN5, CLDN18, CLIC4, CLK4, CLTC, CLVS1, CLVS2, CMPK1, CNEP1R1, CNIH1, CNN3, CNOT1, CNOT6, CNOT6L, CNOT7, CNRIP1, CNTFR, CNTN4, COA7, COCH, COG3, COL12A1, COL19A1, COL1A2, COL24A1, COL25A1, COL9A2, COMMD4, COMMD9, COPA, COPB2, COPG1, COPS2, COPS5, COPZ1, COPZ2, COQ10A, COQ10B, COQ9, CORO1C, CORO2A, COX11, COX20, COX5B, COX7A2L, CPB1, CPD, CPE, CPEB1, CPEB3, CPLANE1, CPOX, CPSF6, CPSF7, CPT2, CREB1, CREBL2, CREBRF, CRHBP, CROT, CS, CSDE1, CSNK1G3, CSNK2A1, CSPP1, CSRNP1, CSRNP2, CSRNP3, CSTF2, CTCF, CTDSP2, CTDSPL2, CTNNB1, CTPS1, CTPS2, CTTNBP2, CUL1, CUL2, CUL3, CUL4A, CUL5, CXCL5, CXXC5, CYB561A3, CYBRD1, CYP7B1, CYRIB, CZIB, DAAM1, DACT1, DCAF13, DCAF16, DCAF4L1, DCAF6, DCAF8, DCBLD1, DCBLD2, DCC, DCDC1, DCDC2, DCP2, DCTN4, DCUN1D1, DCUN1D4, DDAH1, DDHD2, DDIT3, DDR1, DDX1, DDX17, DDX21, DDX3X, DDX42, DDX46, DDX6, DEK, DENND1B, DENND6A, DENR, DEPDC1, DEPTOR, DERL2, DESI2, DFFA, DGKE, DGKH, DHCR24, DHFR, DHTKD1, DHX29, DHX32, DHX9, DICER1, DIP2B, DIPK1A, DIPK2A, DIRAS1, DIRAS2, DIS3, DIXDC1, DKK3, DLD, DLEU7, DLG1, DMBT1, DMD, DMTF1, DMXL1, DNA2, DNAAF10, DNAAF9, DNAJA4, DNAJB14, DNAJB9, DNAJC10, DNAJC12, DNAJC13, DNAJC15, DNAJC24, DNAJC27, DNASE1, DNM3, DOCK1, DPH5, DPP10, DPY19L1, DPY19L4, DPYD, DPYSL2, DPYSL5, DR1, DRAM1, DRC10, DST, DSTN, DSTYK, DTX3L, DUSP10, DUSP11, DUSP6, DUT, DYNC1H1, DYNC1LI2, DYNC2H1, DYNLT3, DYNLT5, E2F3, ECHDC1, ECPAS, EDEM1, EDEM3, EDIL3, EEA1, EEF1E1, EFCAB14, EFR3A, EFS, EGLN2, EGR1, EHBP1, EID1, EIF1AX, EIF2B1, EIF2D, EIF2S1, EIF4A2, EIF4E, EIF4E2, EIF4E3, EIF4EBP2, EIF4G2, EIF5, EIF5A2, ELAPOR1, ELAVL2, ELAVL4, ELK3, ELK4, ELMOD2, ELOB, ELOVL4, ELOVL6, ELP2, EMB, EMC3, EMC4, EML6, EMP2, ENOPH1, ENOX2, ENPP2, ENPP4, ENPP5, ENSA, ENTPD1, EPB41L4B, EPDR1, EPHA7, EPM2A, EPM2AIP1, EPRS1, EPS15, ERBB3, ERC2, ERCC6, ERCC8, ERGIC2, ERI1, ERMN, ERMP1, ERRFI1, ESRRG, ESYT2, ETFRF1, ETS1, ETS2, ETV1, EVI2A, EVI5, EXOC1, EXOC5, EXT2, EXTL2, EXTL3, EZR, F2RL1, F8, FABP3, FAHD1, FAM107A, FAM107B, FAM110C, FAM133B, FAM135A, FAM13C, FAM171B, FAM217B, FAM220A, FAM229B, FAM3C, FAM43A, FAM76A, FAM81A, FAM8A1, FANCM, FAR1, FARP1, FARSB, FASTKD5, FAXC, FBN1, FBXL2, FBXL3, FBXO21, FBXO3, FBXO36, FBXW7, FCHO2, FDFT1, FDPS, FEM1B, FEM1C, FERRY3, FGD4, FGF1, FGF12, FGF14, FGF9, FGFR1OP2, FGFR4, FHIP2A, FIBIN, FKBP10, FMR1, FNBP4, FNDC3B, FNIP1, FNIP2, FNTA, FOCAD, FOSL1, FOXJ3, FOXN2, FOXO1, FOXO3, FOXP2, FRA10AC1, FRMD5, FRMD6, FRY, FRZB, FSTL1, FSTL5, FTL, FUT9, FXR1, FXR2, FZD1, FZD6, G2E3, G3BP1, G3BP2, GAB1, GABPA, GABPB2, GABRA1, GABRA3, GABRB2, GABRG2, GAD1, GALC, GALK2, GALNT1, GALNT12, GALNT13, GALNT7, GAP43, GARNL3, GATM, GCC2, GCFC2, GCLC, GCNT4, GDI2, GEMIN8, GEN1, GFM2, GFPT1, GGH, GHITM, GIGYF1, GIGYF2, GIT2, GK5, GLCCI1, GLCE, GLDC, GLDN, GLIS3, GLRB, GLS, GLT8D1, GLUD2, GLYR1, GMCL1, GMFB, GMPS, GNA12, GNAQ, GNB1, GNB5, GNG12, GNPDA1, GNPDA2, GNPTAB, GNS, GOLGA4, GOLGA7, GOLGA7B, GOLGA8A, GOLGB1, GOLIM4, GOLPH3L, GOLT1B, GOPC, GORAB, GOSR1, GPAT3, GPATCH11, GPCPD1, GPM6A, GPM6B, GPR12, GPR135, GPR137B, GPR137C, GPR158, GPR161, GPR180, GPR6, GPR63, GRAMD1B, GREB1L, GRHL1, GRIA1, GRIK1, GRIK2, GRSF1, GSE1, GSKIP, GSTCD, GTF2A2, GTF2H1, GTPBP10, GXYLT1, H1-2, H2AC12, H2AC6, H4C16, H4C2, H4C5, HACE1, HAPLN1, HAPSTR1, HAT1, HBS1L, HCCS, HCFC2, HCN1, HDAC8, HDGFL3, HDHD2, HDIP1, HEATR1, HECTD1, HECTD2, HECTD4, HECW2, HERC1, HERC4, HEXIM1, HHIP, HIGD1A, HIP1, HIVEP1, HLCS, HLF, HLTF, HMG20A, HMGA1, HMGB1, HMGCS1, HMGN2, HMGN3, HNRNPA1, HNRNPA3, HNRNPD, HNRNPDL, HNRNPH2, HNRNPK, HNRNPM, HNRNPU, HNRNPUL2, HOMER1, HOOK1, HPS5, HS3ST5, HS6ST2, HSD11B1, HSD17B12, HSDL1, HSPA2, HSPA4L, HSPA6, HSPA8, HSPA9, HTR1F, HTR2C, HTR5A, HYCC1, HYCC2, IARS1, ICA1L, ICMT, ICOSLG, IDE, IDI1, IFIT1, IFNAR1, IGF1R, IGF2, IGSF3, IL17RD, IMPA1, INA, ING3, INPP5A, INPP5F, INSIG2, INTS2, IPCEF1, IPO13, IPO5, IPO7, IPO8, IQCB1, IQCK, IREB2, IRF2, IRF2BP2, IRGQ, ITGA11, ITM2B, ITPR1, ITPRID2, ITPRIP, ITSN2, JADE1, JAK3, JAM2, JMJD1C, JMY, JOSD1, JRKL, JUNB, KAT14, KAT2B, KAT6A, KBTBD2, KBTBD3, KBTBD6, KBTBD8, KCNAB1, KCND2, KCNH8, KCNJ2, KCNK1, KCNT2, KCTD1, KCTD18, KCTD2, KDM4C, KDM6B, KDR, KHNYN, KIAA0232, KIAA1549L, KIAA1586, KIAA1755, KICS2, KIF21A, KIF2A, KIFBP, KIT, KITLG, KIZ, KLF7, KLHDC10, KLHDC3, KLHL14, KLHL15, KLHL2, KLHL24, KLHL3, KLHL42, KLHL9, KMT2A, KMT2E, KMT5B, KPNA5, KPNA6, KRABD5, KRAS, KREMEN1, KRIT1, KRT18, KTN1, L2HGDH, LAMTOR3, LANCL1, LCA5, LDHA, LDHB, LDLRAD4, LEAP2, LEMD3, LEPR, LETMD1, LHFPL6, LIN28B, LIN52, LIN54, LIN7C, LINGO4, LIPA, LMAN1, LMBR1L, LMLN, LMO4, LNP1, LNPEP, LONRF1, LOX, LPAR1, LPGAT1, LRATD1, LRCH1, LRCH3, LRFN4, LRP12, LRP1B, LRP2, LRPPRC, LRRC40, LRRC58, LRRC8B, LRRTM4, LRTOMT, LSAMP, LSG1, LSM11, LSMEM1, LTA4H, LTAP1, LTN1, LUC7L3, LURAP1L, LYRM4, LYRM7, LYSMD1, LYSMD2, LYSMD4, LYST, LZTFL1, MACF1, MACIR, MAD2L1BP, MAFF, MAFK, MAGI2, MAP2K4, MAP2K5, MAP3K12, MAP3K2, MAP3K4, MAP3K7, MAP3K8, MAP4K3, MAP7, MAP7D2, MAP9, MAPK10, MAPK6, MAPK8, MARCHF4, MARCHF6, MARCHF8, MARK1, MASP1, MASTL, MBD2, MBD5, MBLAC2, MBNL1, MBNL2, MCAM, MCCC1, MCL1, MCM6, MCM9, MDGA2, MDH1, MDK, MDM2, MDN1, MEA1, MEAF6, MED17, MED19, MED27, MED7, MEGF10, MEIS1, MEOX2, MEPCE, MERTK, METAP1, METTL15, METTL18, METTL4, MFAP3, MFF, MIA2, MIA3, MIB1, MID1, MID1IP1, MIDN, MIER3, MIGA1, MINAR1, MINDY2, MKI67, MKKS, MKLN1, MKNK2, MLEC, MLLT10, MLLT3, MMD, MMP2, MMS19, MMUT, MORC3, MORF4L1, MORF4L2, MPDZ, MPHOSPH6, MPI, MPP7, MPPED2, MRAP2, MRFAP1L1, MRPL11, MRPL19, MRPL3, MRPL32, MRPL42, MRPL50, MRPS30, MRPS9, MRS2, MSH2, MSI2, MSL2, MSMO1, MSN, MT1M, MTA3, MTCH2, MTDH, MTERF2, MTERF4, MTF2, MTIF2, MTMR2, MTMR4, MTMR6, MTMR7, MTMR9, MTO1, MTPAP, MTPN, MTR, MTREX, MTRF1L, MTRR, MTX2, MTX3, MYCBP2, MYH15, MYL6, MYLIP, MYO10, MYO1B, MYO5A, MYO5C, MYO9A, MYSM1, MZT1, N4BP2L1, N4BP2L2, NAA15, NAA38, NAAA, NAB1, NACA, NACC2, NANOS1, NAP1L1, NAP1L2, NAPA, NAPG, NAV2, NBAS, NBL1, NBPF10, NCEH1, NCKAP1, NCKIPSD, NCOA2, NCOA3, NCOA7, NCOR1, NDFIP1, NDFIP2, NDRG1, NDRG3, NDST3, NDUFA1, NDUFAB1, NDUFB5, NDUFS5, NECAB1, NECAP1, NECTIN1, NEFL, NEGR1, NEK7, NELL1, NEMF, NEMP1, NET1, NETO1, NETO2, NEU3, NF1, NFE2L2, NFIL3, NFIX, NFKBIZ, NFYC, NGFR, NHLH2, NHLRC2, NHLRC3, NID1, NIPA1, NIPAL2, NIPBL, NIT2, NKIRAS1, NKTR, NLGN1, NLK, NME1, NOL11, NOL4, NOTCH2, NOVA1, NPC2, NPTN, NR1D2, NR3C1, NRG1, NRG4, NRIP1, NSD1, NSMF, NSRP1, NSUN3, NSUN7, NT5E, NUAK1, NUAK2, NUCKS1, NUCLEOLIN, NUDT10, NUFIP2, NUP214, NUP37, NUP42, NUP43, NUP93, NXPE3, NXPH1, NXT2, OBI1, ODR4, OGA, OLA1, OLFM3, OPALIN, ORMDL1, OSBPL2, OSBPL3, OSBPL8, OSBPL9, OSER1, OSMR, OTOGL, OTUD3, OXNAD1, OXR1, PABPC5, PACC1, PACRGL, PAFAH1B1, PAFAH1B2, PAFAH2, PAG1, PAK2, PAK5, PAM, PANK3, PARD3B, PARD6B, PARM1, PARP2, PARPBP, PATE2, PATE4, PATJ, PATZ1, PAX6, PAXIP1, PCBP2, PCDH9, PCGF1, PCGF3, PCM1, PCMTD1, PCMTD2, PCNA, PCSK1, PCSK6, PCYOX1L, PDCD10, PDCD6, PDE10A, PDE4D, PDE4DIP, PDE7A, PDE8A, PDHX, PDIK1L, PDK4, PDP1, PDPR, PDS5A, PDS5B, PDZD8, PEBP1, PECR, PEG3, PEX11B, PEX12, PEX3, PEX5L, PFDN1, PFKM, PFN2, PGAM1, PGBD4, PGK1, PGM1, PGM3, PGRMC1, PHAX, PHC3, PHF10, PHIP, PHKB, PHLPP2, PHTF2, PHYHIPL, PIEZO2, PIGBOS1, PIGK, PIGX, PIK3C2A, PIK3CA, PIK3CB, PIK3R1, PIK3R3, PIKFYVE, PIN4, PIP4K2A, PIP4P2, PISD, PITPNA, PJA2, PKD1, PKDCC, PKIB, PLAGL2, PLCB4, PLCD3, PLCXD3, PLD1, PLD5, PLEKHA1, PLEKHA2, PLEKHB2, PLIN5, PLP1, PLPP3, PLRG1, PLS3, PLXDC2, PMAIP1, PNISR, PNP, PNRC1, POC1B, POGZ, POLD3, POLDIP2, POLI, POLQ, POLR2B, POLR2C, POLR2G, PON2, POP1, POU6F1, PPA1, PPARGC1A, PPAT, PPEF1, PPIA, PPID, PPIG, PPIH, PPIL1, PPIP5K2, PPM1A, PPM1K, PPM1L, PPP1CB, PPP1R10, PPP1R12A, PPP1R14C, PPP1R15B, PPP1R1B, PPP1R1C, PPP1R9A, PPP2R1A, PPP2R2A, PPP2R2B, PPP2R5C, PPP2R5E, PPP3CA, PPP3R1, PPWD1, PRC1, PRDM15, PRDM4, PRDM5, PRDX3, PREPL, PRIM2, PRKAA1, PRKAA2, PRKACB, PRKAR1A, PRKAR1B, PRKCB, PRKCE, PRKCQ, PRKDC, PRMT3, PROSER1, PRPF3, PRPH2, PRPS1, PRRC1, PRSS35, PRSS56, PRTFDC1, PSAT1, PSMA5, PSMB1, PSMB5, PSMB6, PSMD11, PSMD12, PSMD14, PSMD5, PSMD7, PSPH, PTAR1, PTBP1, PTCD3, PTEN, PTGES3, PTGFRN, PTGS2, PTP4A1, PTP4A2, PTPN1, PTPN13, PTPN20, PTPN3, PTPN4, PTPRB, PTPRG, PTPRM, PTS, PTTG1IP, PURA, PWWP2A, PWWP3B, PXN, PYM1, PYROXD1, QPCT, QSER1, RAB11A, RAB11B, RAB11FIP2, RAB12, RAB18, RAB1A, RAB21, RAB23, RAB27B, RAB29, RAB2B, RAB30, RAB3B, RAB3C, RAB3GAP1, RAB3GAP2, RAB3IP, RAB5B, RAB8B, RAB9B, RABEP1, RABGAP1, RAD21, RAD50, RAD54B, RALGAPA1, RALYL, RAMAC, RAN, RANBP2, RAP1A, RAP1B, RAP2A, RAPGEF2, RAPGEF5, RAPGEF6, RARG, RARS1, RARS2, RASA1, RASGRP1, RASGRP4, RB1CC1, RBAK, RBFOX2, RBM18, RBM24, RBM25, RBM26, RBM3, RBM41, RBPJ, RC3H1, RC3H2, RCAN2, RCAN3, RCBTB1, RCN2, RDH10, REEP1, REEP5, RELA, RELCH, REPS2, RERE, REV3L, RFC1, RFK, RFX7, RGL1, RGS17, RGS2, RGS4, RGS5, RGS7BP, RHO, RHOB, RHOBTB1, RHOT1, RIC1, RIC3, RIF1, RIMOC1, RIMS3, RIOK3, RLIM, RMDN1, RMI1, RMND5A, RNASEH2A, RNF11, RNF111, RNF112, RNF121, RNF138, RNF141, RNF145, RNF180, RNF182, RNF20, RNF217, RNF24, RNF38, RNF4, RNF44, RNF7, RNF8, RNGTT, RNMT, RO60, ROBO1, ROBO2, ROCK2, RORA, RORB, RPA1, RPA2, RPAP3, RPE, RPGR, RPGRIP1L, RPL11, RPL15, RPL22, RPL27A, RPL34, RPL35A, RPL36AL, RPL37, RPN2, RPRD1A, RPS11, RPS6KA3, RPS6KA6, RPS6KB1, RPSA2, RRP15, RSBN1, RSPO2, RSPO3, RSRC2, RTCB, RTKN2, RTN4, RUFY2, RUFY3, RUNDC3B, RWDD2B, RWDD4, RXYLT1, S1PR1, S1PR3, SACK1G, SACM1L, SACS, SAMD12, SAMD13, SAMD9L, SANBR, SAR1B, SATB2, SAV1, SAXO6, SCAF11, SCAMP1, SCAPER, SCARB2, SCD, SCML1, SCN2A, SCN8A, SCOC, SCRN1, SDAD1, SDC4, SDR16C5, SEC14L5, SEC22C, SEC23A, SEC24B, SECISBP2L, SECTM1, SEH1L, SEL1L, SELENOT, SEMA3A, SEMA4B, SEMA6A, SEMA7A, SENP5, SENP6, SENP8, SEPSECS, SEPTIN6, SERINC1, SERINC3, SERTAD3, SESN1, SESN3, SESTD1, SETD2, SF3A3, SF3B1, SF3B3, SFMBT1, SFPQ, SFT2D2, SFXN1, SGMS2, SGPP1, SGSH, SH3BGRL, SH3D19, SH3PXD2B, SH3TC2, SHC4, SHISA9, SHOC2, SIX4, SKA2, SKIC3, SKP1, SLAIN1, SLC10A3, SLC10A7, SLC11A2, SLC12A2, SLC12A5, SLC14A1, SLC16A1, SLC16A10, SLC16A14, SLC16A6, SLC16A9, SLC17A6, SLC18A2, SLC1A2, SLC20A1, SLC22A15, SLC24A2, SLC25A16, SLC25A27, SLC25A30, SLC25A32, SLC25A36, SLC25A38, SLC25A4, SLC25A40, SLC25A46, SLC30A7, SLC31A1, SLC35A3, SLC35B2, SLC35B4, SLC35D2, SLC35F3, SLC35F5, SLC35G1, SLC37A3, SLC38A1, SLC38A2, SLC39A1, SLC39A10, SLC39A14, SLC39A6, SLC44A1, SLC44A2, SLC44A5, SLC4A10, SLC4A11, SLC4A4, SLC4A8, SLC5A12, SLC6A11, SLC7A11, SLC7A2, SLC8A1, SLC8B1, SLC9A6, SLC9B2, SLCO1C1, SLCO4C1, SLFN5, SLK, SLU7, SMAD4, SMC3, SMC4, SMIM13, SMIM14, SMIM43, SMU1, SNAP23, SNCA, SNCAIP, SNN, SNRK, SNRNP25, SNTB1, SNX1, SNX10, SNX13, SNX16, SNX18, SNX30, SNX33, SNX4, SNX5, SNX9, SOCS5, SOCS6, SON, SORT1, SOSTDC1, SOWAHC, SP3, SPAG1, SPAG9, SPARCL1, SPAST, SPCS2, SPCS3, SPECC1L, SPEN, SPIN1, SPIN2B, SPOCK1, SPOCK3, SPOPL, SPRTN, SPRY4, SPRYD7, SPSB4, SPTSSB, SQLE, SRCAP, SREBF1, SREK1, SREK1IP1, SRP19, SRP72, SRPK1, SRPK2, SRPRA, SRPRB, SRSF1, SRSF11, SRSF2, SRSF3, SS18, SSB, SSPN, SSR1, ST14, ST3GAL5, ST7, ST8SIA1, STAG1, STAM2, STAMBP, STARD4, STARD8, STAU2, STIM2, STK3, STK38L, STK39, STMN2, STOX2, STPG1, STRBP, STRN3, STT3A, STX7, STXBP5L, SUDS3, SUGT1, SUMF1, SUMO1, SUN1, SUN2, SUPT16H, SUPV3L1, SUZ12, SVIP, SYBU, SYN3, SYNDIG1, SYNJ1, SYNJ2, SYPL1, SYT1, SYT14, SYT4, SZRD1, TAB2, TACC1, TAF1, TAF11, TAF13, TAF4B, TAF5, TAFA1, TAGLN2, TANGO6, TAOK1, TARDBP, TASP1, TAX1BP1, TAX1BP3, TBC1D15, TBC1D19, TBC1D2B, TBC1D8, TBC1D8B, TBCEL, TBL1XR1, TCEAL7, TCEANC2, TCERG1, TCF4, TCF7, TCF7L2, TDG, TDP2, TDRP, TENM1, TENT2, TENT4A, TENT5A, TENT5C, TEX261, TFAP2A, TFPI2, TGFBR1, TGFBR3, THAP1, THBS2, THEM6, THNSL1, THOC2, THRAP3, TIAM1, TIMM23, TIPRL, TJAP1, TLCD4, TLK2, TLN1, TM2D3, TM4SF1, TM9SF2, TM9SF3, TMBIM6, TMC7, TMCC2, TMCC3, TMCO1, TMED2, TMED3, TMED4, TMED5, TMED7, TMEM100, TMEM106B, TMEM123, TMEM126A, TMEM126B, TMEM132B, TMEM132C, TMEM14A, TMEM14C, TMEM164, TMEM165, TMEM167B, TMEM168, TMEM178B, TMEM200A, TMEM230, TMEM232, TMEM237, TMEM242, TMEM245, TMEM260, TMEM33, TMEM68, TMEM87A, TMF1, TMPO, TMSB4Y, TMTC3, TMUB1, TMX1, TMX4, TNFAIP3, TNFRSF11B, TNFRSF1A, TNFSF9, TNIP2, TNRC6B, TNS3, TOB2, TOGARAM1, TOMM20, TOP2B, TOPBP1, TOX, TP53, TPD52, TPK1, TPMT, TPP2, TPPP, TPR, TRAF3, TRAK2, TRAM1, TRANK1, TRAPPC10, TRAPPC13, TRAPPC14, TRAPPC3, TRHDE, TRIB2, TRIM14, TRIM2, TRIM25, TRIM33, TRIM36, TRIM37, TRIM44, TRIM59, TRIM66, TRIM8, TRIOBP, TRIP11, TRIQK, TRMT10C, TRMT1L, TRPC3, TRPS1, TRUB1, TSC1, TSC22D2, TSC22D3, TSEN15, TSEN2, TSHZ1, TSPAN13, TSPAN18, TSPAN6, TSTD2, TTC13, TTC14, TTC19, TTC3, TTC33, TTC39B, TTL, TTLL7, TUBA1A, TUBB4B, TULP4, TUSC3, TUT4, TWF1, TXNIP, TXNRD3, TYW2, TYW3, U2SURP, UBA2, UBA6, UBASH3B, UBE2D2, UBE2D3, UBE2E3, UBE2H, UBE2K, UBE2T, UBE2V2, UBE3C, UBE4A, UBE4B, UBFD1, UBL3, UBLCP1, UBN2, UBQLN1, UBQLN2, UBR3, UBR4, UBTD2, UBXN4, UBXN7, UCK2, UFM1, UHMK1, UMPS, UNC119B, UNC5C, UQCC2, UQCC6, UQCRB, UQCRQ, USH2A, USP12, USP15, USP2, USP28, USP32, USP33, USP34, USP37, USP45, USP47, USP48, USP9X, USP9Y, UST, UTP11, UTP15, UTP18, UTP20, UTS2B, UVRAG, VAMP4, VAMP7, VANGL2, VAPB, VASP, VAT1L, VCAN, VCF1, VCPKMT, VDAC1, VEGFA, VEZF1, VIP, VIRMA, VKORC1L1, VLDLR, VMA21, VPS13A, VPS13B, VPS13C, VPS36, VPS37A, VPS41, VPS4B, VPS54, VTA1, VXN, WASL, WBP1L, WDPCP, WDR26, WDR33, WDR35, WDR36, WDR43, WDR47, WDR7, WDR75, WDR89, WEE1, WRNIP1, WWC3, XIAP, XKR7, XPNPEP3, XPO1, XPO4, XPOT, XPR1, XRCC4, XRCC5, XRCC6, XRN1, XYLT2, YAF2, YES1, YIPF4, YME1L1, YOD1, YPEL2, YPEL5, YWHAG, YWHAQ, YWHAZ, ZBED5, ZBED8, ZBTB11, ZBTB18, ZBTB26, ZBTB37, ZBTB38, ZBTB41, ZBTB49, ZBTB6, ZBTB7A, ZC2HC1A, ZC2HC1C, ZC3H12C, ZC3H15, ZC3H6, ZC3H7B, ZC3HAV1, ZC3HC1, ZC4H2, ZCCHC24, ZDHHC17, ZDHHC21, ZDHHC23, ZDHHC8, ZEB2, ZFAND1, ZFAND5, ZFC3H1, ZFHX4, ZFP36, ZFP36L1, ZFP36L2, ZFP62, ZFP90, ZFP91, ZFPM2, ZFR, ZFYVE16, ZFYVE26, ZHX1, ZHX2, ZHX3, ZKSCAN5, ZMAT2, ZMAT3, ZMYM2, ZMYM4, ZMYND11, ZNF10, ZNF100, ZNF106, ZNF114, ZNF12, ZNF124, ZNF136, ZNF138, ZNF140, ZNF169, ZNF181, ZNF195, ZNF207, ZNF208, ZNF217, ZNF224, ZNF227, ZNF24, ZNF25, ZNF250, ZNF254, ZNF260, ZNF268, ZNF273, ZNF28, ZNF280C, ZNF280D, ZNF281, ZNF287, ZNF292, ZNF3, ZNF30, ZNF302, ZNF33A, ZNF341, ZNF354B, ZNF354C, ZNF365, ZNF41, ZNF415, ZNF43, ZNF431, ZNF449, ZNF460, ZNF470, ZNF483, ZNF491, ZNF493, ZNF506, ZNF507, ZNF510, ZNF536, ZNF544, ZNF567, ZNF568, ZNF569, ZNF615, ZNF627, ZNF638, ZNF644, ZNF652, ZNF655, ZNF667, ZNF674, ZNF680, ZNF701, ZNF704, ZNF711, ZNF717, ZNF721, ZNF740, ZNF75D, ZNF776, ZNF791, ZNF8, ZNF81, ZNF878, ZNF98, ZNRF2, ZRANB2, ZSCAN26, ZSWIM6, ZXDA, ZYG11B, ZZZ3
